Paper: PMC12285526
Gene lists read by software from the paper's tables and supplementary files (Rummagene). Names were converted to human gene symbols, whatever the organism studied; row order is not kept.

Column: fmicb-16-1574859.nxml-Table_2-Isolate
Genes (5): RPS18 RPS19 RPS20 RPS21 RPS23
